Paper: PMC12049340
Source: Rummagene, which extracts columns of genes from supplementary tables. Genes are given as human symbols even where the study used another organism, and not in the table's order.

Column: 10555_2025_10265_MOESM1_ESM.docx-1-Genes
Genes (53): APOC2, BATF2, BGN, BTF3, CDH1, CTSL, DDR2, EGFR, EGR1, FNDC1, FXYD5, GLI1, GPBAR1, HGF, HOXA11, IL33, IL6, IRX1, LAMC1, LAMP5, LIMK1, LMOD1, MCM6, MELK, MET, MGAT5, MMP7, MSRB3, MTDH, MYH9, NSUN2, OSMR, PLEKHA5, PLPPR4, POLB, POSTN, PTP4A3, PTPRT, RNFT2, S100A4, SALL4, SERPINE1, ST6GAL1, STEAP1, TAGLN2, TBL1XR1, THBS1, TLR4, TNNI2, TRPV1, VEGFA, YAP1, ZIC1
